Paper: PMC11405754
Gene lists read by software from the paper's tables and supplementary files (Rummagene). Names were converted to human gene symbols, whatever the organism studied; row order is not kept.

Column: 42004_2024_1294_MOESM2_ESM.pdf-9-Label
Genes (7): C2 C3 C4A C5 C6 C7 RLN2
